Gene lists read by software from the paper's tables and supplementary files (Rummagene). Names were converted to human gene symbols, whatever the organism studied; row order is not kept.

Genes (363): IGSF9, PALM3, FHL5, ACVR1C, BAIAP3, KCNQ3, LTF, RNF212, H2BC18, KLHDC7A, ITGBL1, SPINT1, SHANK2, NECTIN4, EBF3, SDK1, KCNQ1, PHTF2, STPG1, CDH19, F8, BCHE, PLAC8, GUCA2A, SLC26A2, KIF19, PLGLB2, TTLL10, DIPK2B, PODXL, CCDC185, KMO, PTGFR, SLPI, C3orf52, CEP55, SYT13, INSL6, CFAP73, KDR, CIMIP5, TTC21A, PHLDA2, ARHGEF19, PTPRB, KRT7, CXCR6, STMND1, CPTP, ABO, ZBTB16, ESPNL, C22orf31, ZNF366, PDE10A, RNF144B, KCNH3, AGXT, PKHD1, GRIK3, PROX1, CDH5, ALDH1A3, HYAL4, CGREF1, HNF1B, C10orf90, TNK1, HYDIN, PLXNB2, OVOL2, LAD1, FLT1, OTOA, SLC15A2, SYNPO2, ABCB1, ENTPD3, CCNB2, TTLL6, IHH, SORBS1, TRHDE, SIGLEC1, FLACC1, SOX18, ITGA9, ANGPTL1, ATP13A4, KRT8, HIP1R, PIP, THBS1, CA2, CLCA4, S1PR1, APOLD1, PENK, FAM13C, NOS2, RASGRF2, SLIT1, LVRN, CABP1, C6orf118, ZP2, IGSF8, CLIC6, FAM3D, DNAH5, SPTBN5, CDKN3, CFAP144, PRDM16, UBAP1L, CD93, IZUMO2, ACAN, ADGRL4, MUC4, LTK, JCHAIN, ECT2L, AZGP1, IL33, EPHA4, PECAM1, LPAR3, ODAM, NME9, OAT, DSC3, ZBBX, TEK, SYT7, TTLL9, POU2AF3, PPP1R12B, TACC1, PDE6A, VSNL1, SCARF1, SERINC2, MYL10, ADGRE2, SH3TC2, DIPK1C, STRIP2, FILIP1, AFAP1L1, CLDN2, KCNE4, PHOSPHO1, MMP15, PDE2A, DNAI2, SCGB2A2, SOX10, COLQ, SGPP2, ERG, F12, MMRN1, ANGPTL3, RBBP8NL, AGBL1, SLC22A11, ADGRG6, ASCL4, ABLIM2, FFAR4, CIBAR2, KDF1, MYOCD, TNFSF15, TCF23, GASK1B, CFAP45, SVOPL, DNAH9, FGFBP1, PLCL1, NAT8, SCN7A, SCGB1A1, AQP1, B4GALNT2, SHCBP1L, RNASE12, LILRA6, DRC7, MYOM2, SPATA18, ZFPM2, TJP3, RELN, KRT20, SLC14A1, SPAG6, IRF7, B3GALT5, ELOVL7, CD300C, ATP13A5, LAMC2, AK8, WWC1, CHL1, ZACN, TTC12, TRPC5OS, NMUR2, RGS16, PLA2G2A, HAP1, CFAP100, CYP4B1, VNN2, ARRDC5, PIGR, RTL1, HSD17B2, PAK3, PLEKHS1, ADGRF5, GRB7, SLC16A14, VILL, SULT1E1, ASPG, RAB36, CAVIN2, ARHGEF28, C10orf67, PEAK1, NPTX1, AREG, DQX1, MCAM, NELL1, SLCO1A2, LARGE2, DTNA, KIF12, HPN, KCNA5, NUDT11, ECSCR, RNF222, COL28A1, C7orf78, A2M, SAA2, MMRN2, TRPC4, MYO15B, LEPR, FGFR3, LRIT3, UBE2QL1, ST14, CDH1, HSPA6, KLHL35, PRKCZ, SERPINA10, GAS2L2, CROCC2, TCF21, KCNMA1, LDLRAD1, PLN, GDPD2, ALOX15, ZMAT4, TMEM139, ATP2C2, CFTR, ITIH3, PLCH1, TMEM26, ARHGAP8, CFAP74, PAX2, CYSLTR1, CLNK, LDLR, TP63, RPL7A, ANKRD44, RASAL1, VWA3A, DAW1, PRSS8, SCG3, B3GALT1, CYP1B1, CYP2A13, GDF5, SAXO2, VTCN1, ELF3, FAM81A, KRT18, DRD1, EPHA7, HCAR1, SDCBP2, FOXA2, SAP25, SLC28A3, GPR160, CYP4F8, SLC29A4, NPAS1, FERMT1, CYP2R1, CBLC, SNCA, CELSR2, GPX2, UBXN10, PXDN, PARP8, DEGS2, HSPB2, SPEM2, EHF, ANGPT2, NPY1R, IGF2BP1, CACNB2, CATIP, SPINK13, ESRP1, SPATA31H1, CDH17, AMIGO2, ARHGEF16, FBXO32, CLEC14A, ZNF14, RNF32, RGS5, BRSK2, CFP, CCDC40, ERN2, TGFBR2, TNS1, CDH16, SYT1, MAL, KRTAP4-5, STX19, SMPX, GNLY, KRT25, VNN1, DUOXA1, MARCO, DLX6, LYVE1
Column: 41598_2025_86742_MOESM4_ESM.xlsx-Supplementary_Table_4-Unnamed_7

Genes (362): CFAP144, CDH1, SYT1, PDE2A, LEPR, GNLY, HAP1, MAL, ESRP1, KCNA5, SORBS1, CIMIP5, RPL7A, RGS16, KCNQ3, FGFBP1, VNN2, TP63, PALM3, KCNQ1, NECTIN4, ANGPTL3, VTCN1, SPAG6, CYP2A13, ZBTB16, C10orf67, NMUR2, PDE6A, RBBP8NL, CHL1, ZFPM2, SGPP2, HSPB2, MYOCD, CFAP100, SMPX, MYOM2, PIGR, H2BC18, SLC14A1, F12, DIPK2B, KLHL35, ACAN, RNASE12, BRSK2, LARGE2, SERINC2, CROCC2, HYAL4, CFAP74, KRTAP4-5, ABO, SPATA31H1, DAW1, VSNL1, LVRN, HPN, STPG1, SDK1, GPX2, SCGB1A1, NOS2, SLC16A14, GASK1B, STX19, ARHGEF19, CLNK, LDLR, RNF212, TMEM139, OAT, PDE10A, ASPG, CD93, B3GALT1, UBAP1L, OTOA, PKHD1, HCAR1, ATP13A5, CFTR, GAS2L2, B4GALNT2, CCDC185, RNF222, PLA2G2A, VWA3A, ESPNL, FLACC1, TNFSF15, SCGB2A2, SCARF1, FHL5, ECT2L, CELSR2, BCHE, PLEKHS1, WWC1, CACNB2, EBF3, ODAM, S1PR1, AFAP1L1, TTLL10, SLIT1, EHF, RAB36, DNAH9, NME9, OVOL2, INSL6, SHCBP1L, SH3TC2, ZP2, AMIGO2, SLC29A4, A2M, MYO15B, SLCO1A2, ALDH1A3, CA2, NPTX1, ZACN, DLX6, SERPINA10, AGXT, AGBL1, PLAC8, IZUMO2, CFP, SVOPL, SPTBN5, FAM3D, AREG, SAP25, KRT25, FLT1, DEGS2, SYNPO2, TTLL9, NAT8, KRT7, JCHAIN, SLC15A2, DRC7, SIGLEC1, KDR, PTPRB, PROX1, CBLC, ARHGAP8, VNN1, CLIC6, SLC28A3, KCNE4, KLHDC7A, LYVE1, GUCA2A, CXCR6, PLN, ITGBL1, PPP1R12B, ARHGEF28, ERG, CYP4B1, TRHDE, KIF19, FAM13C, TNK1, RGS5, C10orf90, CYP4F8, DRD1, PLCH1, LTK, HSPA6, ADGRG6, SLC22A11, ZNF14, CLCA4, PECAM1, SPINK13, CDKN3, NELL1, TTC12, CLEC14A, DNAH5, PRKCZ, AZGP1, UBE2QL1, CDH5, RNF144B, HNF1B, GDF5, TCF21, PRDM16, SHANK2, SYT13, LAMC2, ST14, PHLDA2, SYT7, RELN, ARHGEF16, RASGRF2, SULT1E1, IHH, VILL, ADGRL4, TMEM26, LTF, APOLD1, ADGRE2, EPHA4, PLXNB2, HIP1R, ANGPTL1, MARCO, SOX18, CLDN2, LAD1, KMO, CYP1B1, ADGRF5, ENTPD3, CD300C, KCNMA1, TTC21A, FILIP1, F8, MMP15, IGSF8, DNAI2, CPTP, SLPI, ARRDC5, PLGLB2, ERN2, IRF7, TNS1, ELF3, PAK3, ATP2C2, MUC4, CFAP73, SPATA18, AQP1, POU2AF3, ITGA9, KRT8, NPAS1, KCNH3, TEK, GRB7, ECSCR, TRPC5OS, SPINT1, CAVIN2, ANKRD44, NUDT11, ABCB1, TACC1, ELOVL7, DSC3, ABLIM2, CGREF1, CDH17, CYP2R1, FBXO32, CATIP, GPR160, MCAM, C3orf52, PAX2, PXDN, ZNF366, KDF1, FERMT1, HYDIN, C6orf118, TCF23, SAA2, C22orf31, DUOXA1, ZBBX, DIPK1C, TGFBR2, CYSLTR1, PENK, KRT20, KRT18, KIF12, PEAK1, IL33, RTL1, RNF32, THBS1, ATP13A4, LRIT3, STRIP2, GRIK3, BAIAP3, ASCL4, IGSF9, SAXO2, CIBAR2, MMRN1, ITIH3, MMRN2, STMND1, AK8, COL28A1, LDLRAD1, TJP3, CCDC40, MYL10, EPHA7, RASAL1, CABP1, FFAR4, SLC26A2, B3GALT5, CDH16, COLQ, SNCA, ZMAT4, FGFR3, SOX10, TRPC4, PTGFR, CFAP45, ANGPT2, LPAR3, SDCBP2, SPEM2, PARP8, LILRA6, HSD17B2, DTNA, FAM81A, ACVR1C, PODXL, IGF2BP1, SCN7A, DQX1, CDH19, CEP55, PLCL1, SCG3, PRSS8, FOXA2, ALOX15, PHTF2, UBXN10, PHOSPHO1, NPY1R, PIP, CCNB2, TTLL6, GDPD2
Column: 41598_2025_86742_MOESM4_ESM.xlsx-Supplementary_Table_4-Unnamed_9

Genes (111): PHLDA2, INSL6, OVOL2, HSD17B2, IL33, LDLRAD1, CAPSL, PLEKHS1, LTK, HYAL4, SPTBN5, RASAL1, PIGR, SORBS1, AZGP1, AGXT, SAA1, DQX1, GDPD2, CDH1, ASPG, DAW1, TMEM139, SPINT1, MYL10, SHCBP1L, ZFPM2, SERINC2, JCHAIN, PLN, PIP, GASK1B, KDF1, CYP2R1, WWC1, CFAP73, SPATA31H1, CROCC2, PDE10A, IZUMO2, SLC14A1, TNFSF15, RGS5, ARHGAP8, SDCBP2, GUCA2A, KMO, TTLL10, KIF19, ASCL4, TTLL9, ST14, KIF12, TP63, LAMP3, KRT20, FAM13C, PKHD1, NPAS1, AREG, RNF144B, LRIT3, NPTX1, LEPR, TEK, KRT8, PAX2, PLA2G2A, ANGPTL3, EPHA4, SVOPL, KLHL35, GPX2, ACAN, CA2, EHF, SULT1E1, TJP3, FAM3D, ELF3, ZACN, RNASE12, KLHDC7A, CXCR6, KRT7, GDF5, ZBBX, CDH16, SLPI, PALM3, FFAR4, SLC22A11, SCGB1A1, THBS1, CDH17, CLNK, PRKCZ, SHANK2, VSNL1, ODAM, ESPNL, SH3TC2, GRB7, H2BC18, DRC7, IGF2BP1, H2AC8, POU2AF3, HNF1B, HPN, CGREF1
Column: 41598_2025_86742_MOESM4_ESM.xlsx-Supplementary_Table_5-Unnamed_2

Genes (123): MYO15B, TNFSF15, ARHGAP8, C10orf67, SCGB2A2, ASCL4, INSL6, C6orf118, PKHD1, CXCR6, TTLL9, SLPI, KLHL35, SVOPL, ANGPTL3, PLA2G2A, SHCBP1L, KRT7, AREG, TMEM139, AZGP1, VSNL1, SHANK2, SAA2, GASK1B, DRC7, ZACN, NAT8, RASAL1, LRIT3, CYP4B1, ZBBX, PALM3, PLN, KRT18, NPTX1, RNF144B, CROCC2, GUCA2A, SULT1E1, CLNK, SCGB1A1, SPTBN5, EHF, HSD17B2, DAW1, C22orf31, KRT20, TJP3, EPHA4, IZUMO2, SPINK13, ACAN, KDF1, LTK, PRKCZ, GDF5, CA2, DQX1, GDPD2, GRB7, CDH1, HPN, HYAL4, ELF3, SPATA31H1, CDH17, KIF19, THBS1, RNASE12, KRT8, SLC14A1, CYP2R1, SERINC2, SDCBP2, PIP, FAM13C, ST14, SLC22A11, NPAS1, MUC4, LDLRAD1, CGREF1, C10orf90, CD300C, PIGR, WWC1, IGF2BP1, PAX2, FAM3D, H2BC18, PLGLB2, LEPR, KLHDC7A, SH3TC2, TEK, TTLL10, ASPG, ODAM, HNF1B, JCHAIN, PHLDA2, PDE10A, GPX2, SPINT1, KMO, CDH16, TP63, KRTAP4-5, KIF12, SORBS1, IL33, OVOL2, CFAP73, MYL10, POU2AF3, ESPNL, CYP2A13, FFAR4, PLEKHS1, ZFPM2, AGXT, RGS5
Column: 41598_2025_86742_MOESM4_ESM.xlsx-Supplementary_Table_5-Unnamed_8; 41598_2025_86742_MOESM4_ESM.xlsx-Supplementary_Table_5-Unnamed_10

Genes (225): FGD3, SCN2A, LTB, CRB3, NOTUM, SYT9, HTR1A, CHN2, TRPC6, MAPK8IP1, LLGL2, JMY, TANC1, PRR15L, LPP, DSC2, UGT8, GNMT, PAX8, ASAP1, VCL, AFF1, GALNT18, RAP1GAP, CHRDL1, PRF1, SCAND3, ATF3, RIPK4, EFNB2, KYNU, DLX5, MPZL3, NIPSNAP1, SPINT2, SPDEF, TAF7L, ZCCHC14, PDE11A, SLC39A4, MMP26, EDN1, SLC24A4, KANK1, ANKRD33B, DSG2, MYH14, RBM47, ANO5, FOSB, COL17A1, TACR1, NR4A1, CNTNAP5, DNAH6, GPM6A, CDKL2, ELAPOR1, PIF1, DOCK9, EPS8L1, UTRN, CHIT1, MAK, CPN1, B3GNT6, NOTCH2, ARHGAP29, PRICKLE2, ABHD14B, VNN1, SNTB2, LRRC56, TNNT1, GFOD1, KLHL14, DIP2C, PLLP, SLC44A3, TPPP2, MOV10L1, CDS1, EPCAM, PCDH18, CLDN3, FXYD3, EGF, HES6, COL5A2, CFAP44, PTPN6, PKHD1L1, HOOK1, TMEM125, DMXL1, MMEL1, ITPR2, STMN1, SVIP, TMEM91, SLC1A1, THEM6, MSX1, NR5A2, CFAP77, DUSP5, CITED4, GCNT4, CD320, CNKSR1, MICAL3, DNASE1L2, PON3, KLF4, TGFBR3, ABCA5, FREM2, FOXA1, ACTC1, PNMA3, SPARCL1, SHE, TMEM106C, NCAM1, NWD2, LRRC31, RSPH1, KALRN, TCF4, GRIK1, SOSTDC1, STXBP1, NOG, S100G, CCL28, KLF5, PPM1K, ELOVL3, POPDC3, ZNF592, GRHL2, TRIB1, PRR5L, TK1, BCO2, RSPH9, CAMK2G, PDE7B, MAL2, SYT11, SYTL1, CREB3L4, KIAA0408, AQP5, THSD4, BICDL2, NKX3-1, PARD3B, EGR1, FZD5, SLC37A2, RASSF7, TRPC5, CXCL17, CDCA7, SYBU, FAM3B, FOS, SACK1H, ANO9, DOK3, PANX2, PLPP2, DSP, SLC26A5, KCNN3, TMEM35A, CAPN12, SPP1, PRKG1, SACK1F, ST3GAL2, ITGA1, SYT16, GJB1, COL4A5, TRABD2B, CCDC190, OLFML2A, RGL3, DRAXIN, ENTPD2, JAG1, CCN1, ETV1, RGS7BP, SLFN5, ENPP2, SH3PXD2A, NPTX2, NYAP1, JPH1, CLDN11, BMPR1B, KLHL4, PKP2, LRP2, CEP85L, POPDC1, CYP27C1, COL8A1, ITGA8, SH2D3A, MAST4, KCTD8, AADAT, DPP6, URB1, ARHGAP6, ABHD14A, GLDC, FBP1, CERS6, ITPR1, FILIP1L
Column: 41598_2025_86742_MOESM4_ESM.xlsx-Supplementary_Table_6-Unnamed_2

Genes (251): TRIB1, EDN1, PRR15L, LRRC31, TRABD2B, SYT11, ANO5, ARHGAP29, GCNT4, CLDN11, CD320, RP1, AQP5, TAF7L, SCAND3, CNTNAP5, KCTD8, FOSB, SPINT2, ST3GAL2, TANC1, SPP1, SNTB2, FOXA1, PDE11A, SYTL1, RSPH1, C9orf152, CEP85L, MICAL3, CHN2, SUSD3, CAPS, JAG1, GJB1, SLFN5, NR4A1, VCL, DIP2C, DSP, COL17A1, POPDC1, CD46, HES6, SACK1F, CYP4F3, SLC1A1, GRIK1, C1orf226, STXBP1, SLC37A2, MSX1, PRF1, SPARCL1, CCL28, CHRDL1, GPM6A, CDCA7, ABHD14A, EGR1, NOTCH2, BICDL2, AKAP19, FREM2, COL8A1, FGD3, CFAP44, CD209, RSPH9, FAM3B, CREB3L4, DUSP5, STMN1, THEM6, ELAPOR1, PRICKLE2, PON3, TMEM125, KCNN3, SPINK2, PDE7B, CHIT1, TCF4, GLDC, AADAT, ENTPD2, CXCL17, TGFBR3, GFOD1, SERPINB4, CNKSR1, SOSTDC1, KLHL14, SLC44A3, BTN3A1, RGS7BP, COL5A2, LRP2, CERS6, ATF3, TPPP2, LLGL2, ALPK3, UGT1A3, MAPK8IP1, CAPN12, KIAA0408, MYH14, FZD5, SYT16, DSC2, CPN1, ENPP2, ETV1, ARHGAP6, LTB, UGT8, ITPR1, DRAXIN, DNAH6, ASAP1, RIPK4, NYAP1, SPDEF, EVA1A, PANX2, IFIT5, RGL3, EFNB2, COL4A5, JPH1, HOOK1, KYNU, DNASE1L2, SLC39A4, SYT9, PSME3, MMEL1, UTRN, NPTX2, CYP27C1, POPDC3, FOS, C1orf210, PLLP, KANK1, TRPC5, MMP26, DOCK9, FILIP1L, CDKL2, MOV10L1, PCDH18, PRKG1, CFAP77, ACTC1, KLHL4, SACK1H, CCN1, PIF1, PNMA3, PKHD1L1, ZCCHC14, LPP, AFF1, TNNT1, SLC16A1, DLX5, PLPP2, PKP2, RASSF7, PARD3B, DOK3, EPCAM, ANO9, GALNT18, NKX3-1, SH3PXD2A, CCDC190, MAK, PTPN6, PAX8, GRHL2, DPP6, TMEM35A, NCAM1, ABCA5, SLC26A5, NR5A2, ITGA1, TIE1, NOG, CLCA4, OLFML2A, B3GNT6, LRRC56, SCN2A, NIPSNAP1, CD24, GIMAP2, DSG2, ABHD14B, FXYD3, RBM47, URB1, TK1, GNMT, SH2D3A, ELOVL3, KLF4, PRR5L, EGF, TMEM91, S100G, FUT2, ITPR2, KAT6A, NOTUM, HMCES, FBP1, HTR1A, RAP1GAP, CDS1, TMEM106C, PPM1K, JMY, SVIP, ANKRD33B, ITGA8, HLA-F, THSD4, SYBU, KALRN, TRPC6, EPS8L1, BCO2, CITED4, CLDN3, CRB3, NWD2, BMPR1B, PIERCE1, DMXL1, KLF5, SLC24A4, SHE, MAST4, MAL2, MPZL3, TACR1, CAMK2G
Column: 41598_2025_86742_MOESM4_ESM.xlsx-Supplementary_Table_6-Unnamed_7; 41598_2025_86742_MOESM4_ESM.xlsx-Supplementary_Table_6-Unnamed_9

Genes (106): ELOVL2, RYR2, ZSWIM2, SEMA3E, BAIAP2L1, PHYHIPL, TMPRSS7, NRXN1, OBSCN, SCAMP5, MOB3B, MEGF6, GCGR, LRRTM1, SERPINA3, ALPL, MUC1, ASPNAT, OPRL1, PEBP4, MAPK10, RPRML, ENDOU, ANKRD31, COL19A1, PTGS1, BMX, SPMAP2L, CPXM2, B3GALT2, COL9A1, FZD10, FOXL2, FAM227B, TLR5, ADGRB1, GAS2L3, MAST2, IGFBP2, POSTN, TFAP2C, DCSTAMP, NOXA1, LURAP1, COL9A3, CTXN3, PRC1, TOGARAM2, BBOX1, CPED1, APOD, SYNDIG1, SYNC, TAGLN3, IL1RAPL2, EPDR1, COL12A1, ALX1, LGI1, CCDC89, COL2A1, GRIN2A, TSPAN2, LYPD2, MYB, CNTN5, ARMC12, BUB1B, TTK, WNT7B, DMGDH, DTX4, SOCS2, DEFB4B, LCN2, CHAC1, DLK1, COL4A4, ENPP6, HMCN1, ROCK2, LUZP2, MAT1A, SPOCK1, RTL3, CYP26A1, PLCB4, MESP1, PKP3, PAWR, DOCK3, IL1RN, TOP1MT, FOXL1, CCNE2, ARL4C, MLANA, BDKRB1, FIBIN, TNFRSF8, FAIM2, C1QTNF3, PRKCG, RASSF9, TPMT, TRIM46
Column: 41598_2025_86742_MOESM4_ESM.xlsx-Supplementary_Table_7-Unnamed_2

Genes (112): COL4A4, MAPK10, PTGS1, TOGARAM2, FAM227B, CTXN3, MEGF6, FOXL1, COL2A1, TTK, OPRL1, DOCK3, NOXA1, OBSCN, TRIM46, DCSTAMP, FAIM2, SCAMP5, CCNE2, BBOX1, LGI1, ANPEP, ZNF475, CCDC89, PAWR, SPMAP2L, CYP26A1, CYP4F3, MUC1, DMGDH, ASPNAT, MAT1A, ARMC12, HMCN1, LRRTM1, CPXM2, FOXL2, SYNDIG1, ENPP6, MLANA, RPRML, C1QTNF3, PRC1, LYPD2, SEMA3E, C4B, ELOVL2, NRXN1, ZSWIM2, TAGLN3, LCN2, MOB3B, TSPAN1, IL1RAPL2, COL12A1, RASSF9, GCGR, TLR5, PKP3, DLK1, EPDR1, TRIM31, TFAP2C, PEBP4, TSPAN2, ALX1, MYB, GSDMC, FIBIN, DTX4, MUC16, ARL4C, CPED1, LUZP2, CHAC1, FZD10, PLCB4, SPOCK1, SOCS2, CNTN5, SYNC, BTN3A1, IL1RN, WNT7B, COL9A1, IGFBP2, RTL3, TOP1MT, GAS2L3, BMX, PRKCG, ENDOU, B3GALT2, ADGRB1, POSTN, RYR2, APOD, SERPINA3, ROCK2, MESP1, TMPRSS7, ANKRD31, PHYHIPL, TNFRSF8, COL19A1, BDKRB1, BUB1B, ALPL, BAIAP2L1, GRIN2A, MAST2, TPMT
Column: 41598_2025_86742_MOESM4_ESM.xlsx-Supplementary_Table_7-Unnamed_7

Genes (111): MEGF6, PKP3, LGI1, IGFBP2, MOB3B, SPMAP2L, ELOVL2, LYPD2, TSPAN2, SPOCK1, BDKRB1, WNT7B, DLK1, LCN2, TPMT, PRKCG, NRXN1, FIBIN, CHAC1, BTN3A1, GAS2L3, IL1RAPL2, COL4A4, GSDMC, PHYHIPL, COL12A1, ROCK2, TSPAN1, TLR5, SEMA3E, TMPRSS7, SERPINA3, RTL3, HMCN1, FZD10, MESP1, APOD, OBSCN, RYR2, FAM227B, GCGR, ARMC12, BMX, ZSWIM2, CPED1, NOXA1, COL9A1, ENPP6, EPDR1, ALX1, TFAP2C, GRIN2A, CNTN5, CCDC89, TTK, DCSTAMP, BBOX1, BUB1B, SYNC, TOGARAM2, C1QTNF3, SYNDIG1, ALPL, PTGS1, PLCB4, ANKRD31, MUC16, SOCS2, RASSF9, CYP26A1, ASPNAT, COL19A1, LRRTM1, MAPK10, FAIM2, FOXL1, MAST2, IL1RN, BAIAP2L1, CYP4F3, COL2A1, RPRML, DTX4, CCNE2, DMGDH, MYB, MLANA, CTXN3, ENDOU, PRC1, TOP1MT, C4B, MUC1, ADGRB1, ARL4C, FOXL2, TNFRSF8, CPXM2, TRIM46, LUZP2, OPRL1, DOCK3, PAWR, TRIM31, MAT1A, B3GALT2, SCAMP5, POSTN, TAGLN3, ANPEP, PEBP4
Column: 41598_2025_86742_MOESM4_ESM.xlsx-Supplementary_Table_7-Unnamed_9

Genes (127): LYVE1, SYT13, DRD1, BCHE, KCNQ3, TRHDE, SLC16A14, SNCA, CBLC, TACC1, CFP, CATIP, SPAG6, DIPK1C, CABP1, SPATA18, RBBP8NL, COL28A1, EPHA7, CFAP45, SLC26A2, HIP1R, TNK1, CFAP74, CCDC185, B3GALT1, PRSS8, PRDM16, PENK, CIBAR2, SDK1, MMRN1, DNAI2, HCAR1, DNAH5, VTCN1, MCAM, CD93, ACVR1C, ITIH3, NECTIN4, SLC15A2, STPG1, GAS2L2, NPY1R, ECT2L, ERG, RASGRF2, DEGS2, DUOXA1, CLEC14A, CCDC40, NELL1, PLCH1, ZBTB16, UBXN10, TCF23, TCF21, ADGRF5, IGSF9, SOX18, MMP15, CLDN2, KCNA5, SCN7A, TGFBR2, TTC21A, GRIK3, ARHGEF19, CELSR2, SYT1, CYP1B1, KCNE4, RNF32, LVRN, PHOSPHO1, FLACC1, ATP2C2, ERN2, SIGLEC1, FGFR3, PECAM1, SAP25, BRSK2, HSPB2, KCNMA1, AQP1, PDE6A, BAIAP3, ABLIM2, ALOX15, CYSLTR1, ANGPTL1, DIPK2B, HSPA6, LARGE2, TTLL6, IGSF8, SYT7, SOX10, RGS16, PARP8, HYDIN, A2M, MMRN2, CAVIN2, AFAP1L1, ABCB1, ANGPT2, CPTP, PXDN, HAP1, SCARF1, FLT1, PLXNB2, CDH19, NOS2, SMPX, VWA3A, F12, ZP2, IRF7, RAB36, VILL, CDH5, APOLD1, TTC12
Column: 41598_2025_86742_MOESM4_ESM.xlsx-Supplementary_Table_8-Unnamed_2

Genes (136): ERG, BAIAP3, DRD1, IGSF8, PLXNB2, CELSR2, HCAR1, SCN7A, TTLL6, DIPK2B, CATIP, SLC15A2, UBE2QL1, NOS2, ECSCR, SPAG6, RPL7A, VTCN1, CCDC40, LVRN, SAP25, HSPB2, CAVIN2, ADGRF5, SYT13, ZBTB16, MMRN1, CFAP74, HIP1R, CYSLTR1, SYT7, ERN2, B3GALT1, ITIH3, CFP, A2M, DUOXA1, PDE6A, SMPX, SCARF1, MMRN2, PRDM16, CYP4F8, DEGS2, CFAP45, CPTP, SOX18, CYP1B1, IRF7, RAB36, CABP1, ABLIM2, VWA3A, BCHE, ACVR1C, DIPK1C, KCNE4, AFAP1L1, CD93, ALOX15, CDH5, SOX10, ECT2L, UBXN10, NELL1, PXDN, SPATA18, ANGPT2, VILL, PLCH1, ANGPTL1, APOLD1, PENK, SNCA, TCF21, PRSS8, BRSK2, NECTIN4, AQP1, TTC12, TRHDE, MAL, CCDC185, GRIK3, RNF32, KCNA5, HAP1, SLC28A3, KCNMA1, PARP8, NPY1R, RASGRF2, ATP2C2, C3orf52, TACC1, HSPA6, C7orf78, EPHA7, F12, SAXO2, ZP2, TCF23, CDH19, MCAM, CIBAR2, DNAI2, SDK1, ZNF14, PHOSPHO1, KCNQ3, CLDN2, STPG1, ARHGEF19, IGSF9, FLACC1, RBBP8NL, CBLC, TNK1, PECAM1, TGFBR2, HYDIN, TTC21A, FGFR3, RGS16, SLC16A14, GAS2L2, COL28A1, LYVE1, SYT1, ABCB1, SLC26A2, CLEC14A, LARGE2, DNAH5, MMP15, SIGLEC1
Column: 41598_2025_86742_MOESM4_ESM.xlsx-Supplementary_Table_8-Unnamed_7

Genes (135): SCARF1, CAVIN2, HSPB2, SLC15A2, LARGE2, AQP1, SPAG6, CYP4F8, PDE6A, GAS2L2, CYSLTR1, BCHE, SYT13, MMP15, LVRN, DUOXA1, IGSF9, CABP1, ZNF14, KCNQ3, SLC28A3, KCNE4, VWA3A, FLACC1, SAXO2, ADGRF5, DEGS2, KCNMA1, CLEC14A, ABCB1, PXDN, CDH5, TRHDE, UBE2QL1, MAL, CYP1B1, HIP1R, C3orf52, RASGRF2, CDH19, GRIK3, SOX10, A2M, CCDC40, CIBAR2, BAIAP3, DNAH5, FGFR3, ECSCR, ABLIM2, SYT7, CELSR2, IRF7, PECAM1, ERN2, RAB36, ATP2C2, MMRN2, PARP8, NPY1R, HAP1, TNK1, ACVR1C, ZBTB16, ALOX15, DRD1, TCF23, CFAP45, CFAP74, KCNA5, CBLC, SYT1, ARHGEF19, EPHA7, CPTP, SOX18, HCAR1, VILL, TTC21A, HSPA6, IGSF8, STPG1, PRSS8, TCF21, HYDIN, LYVE1, ANGPT2, CLDN2, COL28A1, NOS2, SCN7A, DNAI2, TTLL6, PRDM16, ANGPTL1, RNF32, SPATA18, SNCA, CCDC185, F12, RPL7A, NELL1, B3GALT1, ZP2, DIPK2B, SAP25, SLC26A2, RBBP8NL, SIGLEC1, ECT2L, PENK, MMRN1, CD93, ITIH3, UBXN10, SLC16A14, CATIP, TACC1, TTC12, APOLD1, AFAP1L1, PLCH1, ERG, RGS16, VTCN1, BRSK2, TGFBR2, SDK1, PHOSPHO1, CFP, PLXNB2, DIPK1C, MCAM, NECTIN4, SMPX
Column: 41598_2025_86742_MOESM4_ESM.xlsx-Supplementary_Table_8-Unnamed_9

Genes (78): PRKCG, GPA33, MLIP, FGFBP1, FOS, SLFN5, DSC3, BBOX1, LGI1, VSNL1, KMO, FAM43B, GRIN2A, CEP55, CCDC89, SLC39A2, COL2A1, VAT1L, MAT1A, GPR160, LTK, ENPP6, SERPINA10, GPR143, ANKRD31, UGT8, EGR3, LRIT3, LTF, IKZF2, CTXN3, CNTN5, UBAP1L, RNF222, SLC26A5, IGF2BP1, ATP13A4, WDR72, AK8, MARCO, HSD17B2, TAF7L, HOXD11, FOSB, SPEM2, IRX5, KCP, KCND2, SCAMP5, CALB2, SEMA3E, SULT1C4, GPR75, TPPP2, CCNE2, SYNDIG1, LYPD2, IGFBP2, SGPP2, FOXA1, ASPNAT, FAM227B, PRICKLE2, CACNB2, CFAP91, ZMAT4, ATF3, NR4A1, OPRL1, NOG, DCSTAMP, VNN2, HTR1A, DUSP5, AGBL1, TACR1, MAPK10, PTGS1
Column: 41598_2025_86742_MOESM4_ESM.xlsx-Supplementary_Table_9-Unnamed_2

Genes (84): MLIP, CALB2, GPR143, AK8, ASPNAT, SCAMP5, LTK, SPEM2, CNTN5, FOXA1, SGPP2, SERPINA10, LYPD2, CFAP91, CEP55, LGI1, WDR72, FAM43B, IRX5, IKZF2, VAT1L, ATP13A4, PRKCG, GPR75, SYNDIG1, DUSP5, TGFBR3, HTR1A, SLC39A2, RNF222, ENPP6, DCSTAMP, UGT8, PTGS1, GRIN2A, NAT8, ANKRD31, SULT1C4, NOG, DSC3, CCDC89, CTXN3, SLFN5, PRICKLE2, NR4A1, KMO, TPPP2, KCND2, HSD17B2, BBOX1, FGFBP1, AGBL1, IGF2BP1, FOS, TAF7L, SEMA3E, CACNB2, GPA33, MAT1A, FOSB, HOXD11, SLC26A5, MAPK10, CCNE2, IGFBP2, LILRA6, LTF, OPRL1, VNN2, LRIT3, VSNL1, UBAP1L, TACR1, ZMAT4, COL2A1, UGT1A3, CYP2A13, BTN3A1, GPR160, KCP, MARCO, ATF3, FAM227B, EGR3
Column: 41598_2025_86742_MOESM4_ESM.xlsx-Supplementary_Table_9-Unnamed_7; 41598_2025_86742_MOESM4_ESM.xlsx-Supplementary_Table_9-Unnamed_9

Genes (26): GAS2L2, SLC39A2, SAA2, ZP2, TACR1, TRPC5, TAF7L, ZMAT4, SERPINA10, CXCL14, DYRK4, MMP9, SULT1E1, KCND2, FOXA1, MOV10L1, DCHS2, CYP2A13, SNCA, TPPP2, SLFN5, FREM2, SGPP2, CCNE1, ATF3, RPL7A
Column: 41598_2025_86742_MOESM4_ESM.xlsx-Supplementary_Table_10-Unnamed_7; 41598_2025_86742_MOESM4_ESM.xlsx-Supplementary_Table_10-Unnamed_9

Genes (58): LRIT3, PENK, GPR143, CTXN3, AOC1, ZSWIM2, CYP4B1, B3GALT5, NAT8, AGBL1, OPRL1, KRT25, CHP2, PRC1, ASPNAT, CCDC89, TRPC4, CAPS2, SNCA, CEP55, SYNDIG1, KCTD16, TOP1MT, ENPP6, SHISAL1, FOXA1, LILRA6, SPOCK3, DCSTAMP, HSD11B1, FOSB, FAM43B, BTN3A1, FGFBP1, SEMA3E, SPINK13, CCDC185, KNG1, MARCO, COL2A1, RNF222, SMPX, GPX3, C7orf78, SPMAP2L, MAPK10, MYOCD, COL9A1, MYL10, LYPD2, APOD, HSPB2, ALX1, NELL1, ANKRD31, SDCBP2, CCNE2, GRIN2A
Column: 41598_2025_86742_MOESM4_ESM.xlsx-Supplementary_Table_11-Unnamed_7

Genes (57): GPX3, KCTD16, MYL10, CCNE2, SMPX, SHISAL1, KRT25, AOC1, ZSWIM2, CTXN3, NELL1, HSPB2, BTN3A1, COL9A1, HSD11B1, FAM43B, DCSTAMP, TRPC4, RNF222, CYP4B1, OPRL1, FOSB, COL2A1, NAT8, MYOCD, GPR143, SPMAP2L, FOXA1, SEMA3E, SNCA, ALX1, LILRA6, B3GALT5, PRC1, CAPS2, LYPD2, FGFBP1, MAPK10, GRIN2A, TOP1MT, AGBL1, SPINK13, KNG1, APOD, CCDC89, MARCO, ANKRD31, CHP2, LRIT3, ENPP6, SPOCK3, SDCBP2, PENK, SYNDIG1, CEP55, ASPNAT, CCDC185
Column: 41598_2025_86742_MOESM4_ESM.xlsx-Supplementary_Table_11-Unnamed_9

Paper: PMC11762791 (part 2 of 2)
